Paper: PMC12835390
Source: Rummagene, which extracts columns of genes from supplementary tables. Genes are given as human symbols even where the study used another organism, and not in the table's order.

Column: Table1.xlsx-Table_S13-Unnamed_2
Genes (1771): A1BG, A4GALT, A4GNT, AASDHPPT, ABHD10, ABLIM3, ACAA1, ACADM, ACADSB, ACADVL, ACAN, ACAP2, ACAT1, ACAT2, ACBD6, ACBD7, ACE, ACOT13, ACP1, ACP5, ACP6, ACSF2, ACVRL1, ACY1, ACYP2, ADA2, ADAM22, ADAM23, ADAM9, ADAMTS13, ADAMTS5, ADAMTSL1, ADAMTSL2, ADGRE2, ADGRE5, ADGRF5, ADGRG1, ADH1A, ADH1B, ADH1C, ADH4, ADH5, ADH6, ADH7, ADI1, ADIPOQ, ADK, ADM2, ADPRS, ADSS1, AFM, AGER, AGFG1, AGRN, AGRP, AGT, AHSG, AIF1, AIF1L, AK1, AKR1A1, AKR1B1, AKR1C3, AKR1C4, AKR1D1, AKR7A2, AKR7A3, ALAD, ALB, ALCAM, ALDH1A1, ALDH2, ALDH3A1, ALDH3B1, ALDH6A1, ALDOB, ALDOC, ALKBH3, ALOX15B, ALPG, AMBP, AMIGO2, AMY1A, AMY2A, AMY2B, ANG, ANGPT1, ANGPT2, ANGPTL1, ANGPTL3, ANGPTL4, ANKRD27, ANTXR1, ANTXR2, ANXA1, ANXA11, ANXA2, ANXA4, ANXA5, ANXA7, AOC1, AOC2, AP1G2, AP2A2, AP4M1, APCS, APLP2, APMAP, APOA1, APOA4, APOA5, APOB, APOBEC3G, APOC1, APOC2, APOC3, APOE, APOF, APOH, APOL1, APOL3, APOM, APP, APRT, ARB2A, ARF4, ARFIP1, ARG1, ARHGAP25, ARHGAP45, ARHGEF25, ARL3, ARL4D, ARPC1B, ARRB1, ARSA, ARSB, ARSK, ART3, ART4, AS3MT, ASAH2, ASF1A, ASGR1, ASIP, ASL, ASPH, ASPN, ASRGL1, ATF6, ATF6B, ATOX1, ATP1B2, ATRN, ATXN3, AZGP1, B3GALT6, B3GAT3, B3GLCT, B3GNT2, B3GNT8, B4GALT1, B4GALT2, B4GALT6, B4GALT7, BCAM, BCAN, BCAT2, BCHE, BCL10, BDH2, BDNF, BET1L, BID, BIN1, BLVRB, BMP1, BMP7, BMPER, BOC, BOLA1, BOLA3, BPGM, BPHL, BPI, BPIFA2, BPIFB1, BPNT1, BPNT2, BRD2, BRSK2, BST1, BTC, BTD, BTN3A1, BTN3A3, BTNL8, BTNL9, C1QC, C1QL1, C1QTNF3, C1QTNF5, C1QTNF9, C1R, C1RL, C1S, C1orf198, C1orf56, C2, C3, C4BPA, C5, C6, C7, C8G, C9, CA1, CA10, CA11, CA12, CA13, CA3, CA6, CA8, CACNA2D3, CACYBP, CADM1, CALB2, CALCB, CALCOCO2, CAMK2D, CAMP, CAPG, CAPN2, CASP3, CASS4, CAT, CBL, CBLIF, CBLN1, CBLN4, CBR1, CBR3, CCDC126, CCDC134, CCDC50, CCDC80, CCL11, CCL14, CCL15, CCL16, CCL17, CCL18, CCL19, CCL21, CCL22, CCL23, CCL25, CCL27, CCL28, CCL3, CCL3L1, CCL5, CCL7, CCL8, CCM2, CCN3, CCN4, CCN5, CCNH, CCS, CCT5, CD109, CD14, CD160, CD177, CD200, CD200R1, CD209, CD244, CD248, CD274, CD300A, CD300C, CD33, CD36, CD4, CD46, CD48, CD55, CD58, CD59, CD5L, CD68, CD7, CD72, CD86, CD8A, CDCP1, CDH17, CDH5, CDHR5, CDKN1B, CDKN2D, CDNF, CDON, CDSN, CEACAM8, CEL, CELA2A, CEMIP2, CES1, CETN3, CFB, CFD, CFH, CFHR1, CFHR2, CFHR3, CFHR4, CFHR5, CFI, CFL2, CHAD, CHGA, CHGB, CHI3L1, CHI3L2, CHIT1, CHKB, CHL1, CHMP2B, CHMP3, CHRD, CHRDL2, CHST11, CHST12, CHST15, CHST4, CHST9, CILP2, CINP, CKMT1A, CKMT2, CLEC11A, CLEC12A, CLEC1B, CLEC3B, CLEC4C, CLEC4G, CLIC5, CLINT1, CLMP, CLN5, CLPS, CLSTN1, CLSTN2, CMBL, CMPK1, CNDP1, CNN1, CNP, CNPY3, CNRIP1, CNTFR, CNTN1, CNTN2, CNTN4, CNTN5, CNTNAP2, COCH, COL10A1, COL11A2, COL15A1, COL18A1, COL1A1, COL28A1, COL2A1, COL3A1, COL6A1, COL6A2, COL6A3, COL9A1, COLEC10, COLEC11, COLEC12, COLGALT1, COMP, COMT, COPS7B, CP, CPA4, CPB1, CPB2, CPLX1, CPLX2, CPM, CPN2, CPNE1, CPOX, CPQ, CPXM1, CPZ, CR1, CR2, CRABP2, CRADD, CRAT, CREB3L4, CREG1, CRELD1, CRH, CRHBP, CRIPTO, CRISP2, CRISPLD2, CRLF1, CRNN, CROT, CRP, CRTAC1, CRTAM, CRYBB1, CRYGD, CRYZ, CSF1R, CSF2RB, CSGALNACT2, CSK, CSNK2B, CSRP1, CST1, CST2, CST3, CST4, CST5, CST6, CST7, CTRB1, CTRB2, CTSB, CTSD, CTSE, CTSF, CTSH, CTSO, CTSS, CTSV, CTSZ, CX3CL1, CXCL1, CXCL10, CXCL11, CXCL12, CXCL16, CXCL5, CXCL6, CXCL8, CXCL9, CYB5A, CYB5D2, CYB5R2, CYRIB, CYTL1, DAPK2, DAPP1, DARS1, DARS2, DBI, DBNL, DCLK1, DCTD, DCTPP1, DCXR, DDOST, DDT, DDX19A, DDX19B, DECR1, DECR2, DEF6, DEFA5, DEFB1, DEFB104A, DEFB4A, DHX58, DKK1, DKK3, DKKL1, DLK1, DLK2, DLL1, DLL4, DMKN, DNAJA4, DNAJB1, DNAJB11, DNAJB12, DNAJB14, DNAJB4, DNAJB6, DNAJB9, DNAJC10, DNAJC17, DNAJC27, DNAJC30, DNER, DNPH1, DOC2B, DOK2, DPEP1, DPEP2, DPP7, DPT, DPY30, DSC2, DSCAM, DSG2, DTD1, DTD2, DTX3L, DTYMK, DUSP28, DUT, DYNLL2, EBI3, ECH1, ECHS1, ECI1, ECI2, ECM1, EDAR, EDIL3, EFEMP1, EFNA3, EFNA5, EFNB2, EGF, EGFLAM, EGFR, EGLN1, EHBP1, EIF1AD, EIF2B1, EIF4B, ELANE, ELMO1, EMILIN3, ENDOU, ENG, ENGASE, ENO2, ENO3, ENPEP, ENPP2, ENPP5, ENPP6, ENPP7, ENTPD1, ENTPD5, ENTPD6, EPB41, EPHA1, EPHA10, EPHA2, EPHA4, EPHA5, EPHB1, EPHB2, EPHB4, EPHB6, EPO, ERAP1, ERAP2, ERBB3, ERLEC1, ERO1B, ESAM, ESD, ESM1, ESS2, ETFA, EVA1C, EVL, F10, F11, F13B, F2, F5, F7, FABP1, FABP2, FABP4, FAH, FAHD1, FAIM, FAM151A, FAM171A1, FAM171B, FAM177A1, FAM20A, FAM20B, FAM234B, FAM3B, FAM3D, FAP, FAS, FASN, FBLN1, FBLN5, FBP1, FBP2, FCER2, FCGR2A, FCGR2B, FCGR3A, FCGR3B, FCMR, FCN1, FCN2, FCN3, FCRL1, FCRL3, FCRL4, FCRL6, FCRLB, FER, FETUB, FGF2, FGF23, FGFBP1, FGFBP3, FGFR1, FGFR3, FGG, FGL1, FGL2, FGR, FH, FHIT, FIS1, FJX1, FKBP1B, FKBP2, FKBP4, FKBP7, FLII, FLRT2, FLRT3, FLT1, FLT4, FMOD, FN1, FOLH1, FOLR2, FOLR3, FOXO3, FRZB, FSTL1, FSTL3, FSTL4, FSTL5, FTCD, FTL, FUT3, FUT5, FUT8, G3BP1, GAA, GABARAPL2, GALNT13, GALNT16, GALP, GAPDH, GAS1, GAS6, GATM, GBP1, GBP2, GC, GCA, GCKR, GCLM, GDF15, GDI2, GFER, GFRA1, GFRA2, GFRAL, GFUS, GGH, GGPS1, GHR, GIP, GKN2, GLB1, GLCE, GLIPR1, GLIPR2, GLO1, GLRX, GLRX2, GLRX3, GLTPD2, GLUL, GM2A, GMDS, GMPR, GMPR2, GNLY, GNMT, GNPDA1, GNPNAT1, GNPTG, GNRH2, GNS, GOLM1, GOLM2, GP1BA, GP5, GP6, GPC1, GPC5, GPC6, GPCPD1, GPD1, GPN1, GPNMB, GPT, GPX7, GRAMD1C, GRAP, GRAP2, GREM1, GREM2, GRHPR, GRN, GSN, GSR, GSS, GSTA1, GSTM1, GSTM3, GSTM4, GSTO1, GSTP1, GSTT2B, GSTZ1, GUCA2B, GUK1, GUSB, GXYLT1, GZMA, GZMB, GZMK, GZMM, H1-10, H6PD, HABP4, HADH, HAGH, HAPLN1, HAPLN4, HAVCR1, HAVCR2, HBEGF, HBQ1, HBZ, HDGF, HDGFL3, HDHD2, HDHD3, HEBP1, HEXB, HEXIM1, HEXIM2, HGD, HGF, HGFAC, HHIP, HIBCH, HINT1, HK2, HLA-DQA2, HLA-G, HMBS, HMG20B, HMGA1, HMGCS2, HMOX1, HNRNPAB, HOMER2, HP, HPCAL1, HPGDS, HPSE, HRG, HS3ST3B1, HS6ST1, HS6ST3, HSD17B14, HSF1, HSP90B1, HSPA13, HSPA1A, HSPA1B, HSPA1L, HSPB1, HSPG2, HTATIP2, HTN3, HTRA1, HYAL1, IBSP, ICAM1, ICAM4, ICAM5, ICOSLG, IDH1, IDI1, IDI2, IDO1, IDUA, IER3, IFI16, IFIT3, IFNAR1, IFNGR1, IFNL3, IFNLR1, IGDCC4, IGF1R, IGF2R, IGFALS, IGFBP1, IGFBP2, IGFBP3, IGFBP4, IGFBP5, IGFBP6, IGFBP7, IGFLR1, IGLL1, IGLON5, IGSF3, IGSF8, IHH, IL10RB, IL11RA, IL12B, IL12RB1, IL15RA, IL16, IL17B, IL17RA, IL17RD, IL18R1, IL18RAP, IL1R1, IL1R2, IL1RAP, IL1RN, IL20RA, IL22, IL22RA2, IL27RA, IL2RA, IL2RB, IL33R, IL36R, IL5RA, IL6R, IL6ST, IL7R, IL9, INHBA, INHBB, INHBC, INPP5B, INSL5, INSR, IRAG1, IRAK4, IRF2, IRF3, ISG15, ISLR2, ISOC1, ITGA2, ITIH1, ITIH2, ITIH3, ITIH4, ITIH5, ITLN1, ITPA, ITPKA, IVD, JAG1, JUND, KCNAB2, KDR, KIAA1549L, KIR2DL3, KIR2DL4, KIRREL2, KIT, KL, KLB, KLC1, KLK10, KLK11, KLK12, KLK13, KLK14, KLK3, KLK7, KLK8, KLKB1, KLRB1, KNG1, KPNA2, KPNA6, KREMEN1, KRT1, KRT20, KRT5, KYAT3, KYNU, LACRT, LAG3, LAMC2, LANCL1, LAP3, LARGE1, LAYN, LBP, LCN1, LCN2, LCP1, LCT, LDHA, LDHB, LDHC, LDLRAP1, LEAP2, LECT2, LEFTY2, LEPR, LGALS2, LGALS3, LGALS3BP, LGALS4, LGALS9, LGALSL, LGMN, LGR4, LGR5, LHB, LIFR, LILRA2, LILRA4, LILRA5, LILRA6, LILRB1, LILRB2, LILRB3, LILRB5, LIMA1, LINGO1, LIPN, LMAN2, LMAN2L, LOXL3, LPO, LRIG1, LRIG3, LRP10, LRP11, LRP12, LRP4, LRP8, LRPAP1, LRRC15, LRRC32, LRRC4B, LRRC4C, LRRTM2, LRRTM4, LSAMP, LTA, LTBP4, LTF, LUM, LY6G6D, LY75, LY9, LYPD3, LYPLAL1, LYVE1, LYZ, LZIC, MAGI2, MAN1A2, MAN1C1, MAN2B2, MANBA, MANEA, MANF, MANSC1, MANSC4, MAP1LC3A, MAP2K1, MAP2K3, MAP3K3, MAPK12, MAPK13, MAPK3, MAPK8, MAPK9, MAPKAPK2, MAPRE1, MAPRE2, MARK3, MASP1, MATN2, MATN3, MATN4, MAX, MBL2, MCEE, MCEMP1, MCF2L, MCL1, MDGA1, MDGA2, MDH1, MDK, MESD, MET, METAP1, METTL24, MFAP2, MFAP4, MFGE8, MFNG, MGAT1, MGAT2, MGAT4B, MGAT4C, MGP, MIA, MICA, MICB, MIF, MINPP1, MLN, MMAB, MMP1, MMP10, MMP12, MMP13, MMP16, MMP19, MMP2, MMP7, MMP8, MMP9, MPG, MPIG6B, MPO, MPPED2, MPST, MRC1, MRC2, MSMB, MSMP, MSR1, MST1, MTHFD1, MTHFD2, MTHFS, MTHFSD, MTRF1L, MUC16, MUSK, MVD, MX1, MXRA7, MXRA8, MYBPC1, MYOC, MYOM2, MYORG, MYZAP, MZB1, NAAA, NADK, NAGK, NAGLU, NAGPA, NANS, NAP1L4, NAPG, NAXE, NBL1, NCAM1, NCAM2, NCAN, NCF1, NCR1, NCR3, NDE1, NDRG3, NDST1, NECTIN2, NECTIN4, NEGR1, NEK7, NELL1, NEO1, NETO1, NEU1, NFASC, NFKB1, NHEJ1, NID1, NID2, NIT2, NLGN1, NLGN2, NMB, NME2, NME4, NMRAL1, NMRK1, NMT1, NMT2, NNMT, NOG, NOTCH1, NOTCH3, NOTUM, NPL, NPNT, NPPA, NPPB, NPTX1, NPTX2, NPTXR, NPW, NQO1, NQO2, NRBP1, NRCAM, NRP1, NRP2, NRXN3, NSF, NSFL1C, NT5C, NT5C2, NT5C3A, NT5C3B, NT5DC3, NT5E, NT5M, NTF3, NTM, NTN1, NTN4, NTNG1, NTRK2, NTRK3, NUCB1, NUDCD3, NUDT1, NUDT12, NUDT2, NUDT5, NUDT9, OAF, OBP2B, OGN, OLA1, OLFM1, OLFM2, OLFML3, OLR1, OMD, OMG, OPCML, OSMR, OVCA2, OXT, P4HB, PA2G4, PAICS, PAK4, PAM, PARK7, PARP1, PARVA, PATE4, PAWR, PCBD1, PCBD2, PCDH10, PCDH9, PCNP, PCOLCE, PCOLCE2, PCSK1, PCSK2, PCSK7, PCSK9, PCYOX1, PDCD1LG2, PDCD5, PDCD6, PDCD6IP, PDE4A, PDE5A, PDGFA, PDGFD, PDGFRA, PDGFRB, PDGFRL, PDHX, PDIA5, PDK1, PDLIM1, PDLIM4, PDXK, PEAR1, PEBP1, PECR, PELO, PENK, PEX14, PF4, PF4V1, PFKM, PGD, PGLS, PGLYRP1, PGLYRP2, PGLYRP3, PGM1, PGM2, PGP, PHPT1, PI3, PIANP, PIGR, PIK3CG, PILRA, PIP, PIP4K2A, PKDCC, PKLR, PKM, PKP2, PLA2G12B, PLA2G2A, PLA2G7, PLA2R1, PLAAT2, PLAT, PLAU, PLAUR, PLCG1, PLCG2, PLD3, PLEK, PLEKHA1, PLEKHA7, PLG, PLOD2, PLOD3, PLTP, PLXNA1, PLXNA4, PLXNB2, PLXNC1, PLXND1, PMEL, PMM1, PMM2, PMVK, PNKP, PNLIP, PNLIPRP1, PNLIPRP2, PNP, POFUT1, POFUT3, POGLUT1, POGLUT3, POLI, POLM, POMC, POMGNT2, POR, POSTN, PPA1, PPA2, PPCS, PPIC, PPID, PPIE, PPIH, PPIL1, PPP1R14A, PPP1R1A, PPP2R5A, PPT1, PRCP, PRDX1, PRDX6, PREP, PRG3, PRKCA, PRKCB, PRKCSH, PROC, PROK2, PROS1, PRPSAP1, PRPSAP2, PRSS1, PRSS2, PRSS22, PRSS27, PRSS3, PRSS57, PRSS8, PRTN3, PRXL2A, PSAP, PSAPL1, PSAT1, PSG3, PSG4, PSG5, PSG7, PSG9, PSMB1, PSMB4, PSMB9, PSMD9, PSME1, PSME2, PTEN, PTGDS, PTGES2, PTGFRN, PTGR1, PTGR3, PTHLH, PTK7, PTN, PTPN7, PTPN9, PTPRJ, PTPRS, PTPRU, PXDN, PYGL, PYY, PZP, QDPR, QPCT, QPCTL, QSOX2, RAB1A, RAB21, RAB22A, RAB26, RAB31, RAB6B, RAD23B, RAD51D, RALB, RAP1GDS1, RARRES1, RARRES2, RBM17, RBP1, RBP4, RBP5, RBP7, RCAN1, RCN1, RECQL, REG1A, REG1B, REG3A, REG3G, REG4, RELT, REN, RET, RETN, REXO2, RFESD, RFK, RGMA, RGMB, RGS18, RHOC, RIDA, RIGI, RIPK2, RMDN1, RNASE1, RNASE2, RNASE3, RNASE4, RNASE6, RNASET2, RNPEP, ROBO1, ROBO2, ROR1, ROR2, RPE, RPIA, RPN1, RPS10, RPS6KA1, RRM1, RRM2B, RSPO1, RSPO3, RSPO4, RTN4IP1, RTN4R, RTP4, S100A12, S100A14, S100A16, S100A2, S100A4, S100A6, S100A7, S100A9, SAA1, SAA2, SAA4, SAR1A, SARS2, SAT2, SBDS, SCARA5, SCARF1, SCARF2, SCG3, SCGB3A1, SCGN, SCIN, SCO2, SCT, SCUBE1, SCUBE3, SDCBP2, SDF2, SDF2L1, SDSL, SECTM1, SELE, SELENOM, SELENOW, SELL, SELP, SELPLG, SEMA3C, SEMA3E, SEMA3G, SEMA4A, SEMA4C, SEMA4D, SEMA5A, SEMA6A, SEMA6B, SEMA7A, SEPSECS, SEPTIN11, SERPINA1, SERPINA10, SERPINA11, SERPINA12, SERPINA3, SERPINA4, SERPINA5, SERPINA9, SERPINB1, SERPINB13, SERPINB4, SERPINB5, SERPINB8, SERPINC1, SERPIND1, SERPINE1, SERPINE2, SERPINF1, SERPINF2, SERPING1, SERPINH1, SERPINI2, SEZ6L, SF3B4, SFRP1, SFRP4, SFTA2, SFTPB, SFTPD, SGK3, SH3BGRL2, SH3BGRL3, SH3BP2, SH3GLB2, SHANK3, SHBG, SHH, SHMT1, SIAE, SIGLEC1, SIGLEC12, SIGLEC14, SIGLEC5, SIGLEC6, SIGLEC7, SIGLEC9, SIRPA, SIRPB1, SIRPG, SLAMF6, SLAMF7, SLIT2, SLITRK1, SLITRK3, SLITRK5, SLITRK6, SLMAP, SLPI, SMAD1, SMAP1, SMOC1, SMOC2, SMPD1, SMPDL3A, SNAP29, SNCA, SNPH, SNUPN, SNX1, SNX8, SOD3, SORCS1, SORD, SPARC, SPARCL1, SPART, SPATA20, SPDEF, SPHK1, SPHK2, SPINK1, SPINK2, SPINK4, SPINK5, SPINK6, SPINK7, SPINT1, SPINT2, SPINT3, SPOCK2, SPOCK3, SPON1, SPON2, SPP1, SRA1, SRGN, SRI, SRL, SST, ST13, ST3GAL1, ST3GAL6, ST6GALNAC6, ST8SIA6, STAMBP, STAMBPL1, STARD5, STAT3, STAT6, STC1, STIM1, STX7, STX8, SUB1, SULT1A3, SULT2A1, SUMO3, SVEP1, SWAP70, SYK, SYT11, TAC1, TAGLN, TAGLN2, TALDO1, TAPBP, TAPBPL, TAX1BP3, TBCB, TBCE, TCEA2, TCL1A, TCN1, TCN2, TEC, TEK, TEPSIN, TES, TESC, TF, TFF1, TFF2, TFF3, TFPI, TFPI2, TFRC, TG, TGFBI, TGFBR3, TGM2, TGM3, TGM4, THBS1, THBS2, THBS3, THBS4, THG1L, THSD1, THYN1, TIE1, TIGIT, TIMD4, TIMP2, TIMP3, TIMP4, TINAGL1, TIRAP, TLL1, TLR1, TLR2, TLR3, TMEFF1, TMEM106A, TMEM106B, TMEM132A, TMEM132B, TMEM132C, TMEM132D, TMEM190, TMEM9, TNC, TNF, TNFAIP3, TNFAIP6, TNFAIP8, TNFRSF11B, TNFRSF17, TNFRSF19, TNFRSF1A, TNFRSF1B, TNFRSF21, TNFSF12, TNFSF13B, TNFSF14, TNFSF15, TNFSF8, TNR, TNXB, TOLLIP, TP53I3, TPI1, TPM4, TPP1, TPSAB1, TPSB2, TPST1, TPST2, TRDMT1, TREM1, TREM2, TREML1, TREML2, TRIL, TRIM3, TRIO, TSG101, TSTD1, TTL, TWSG1, TXNDC12, TXNDC15, TXNDC5, TXNL4B, TYRO3, UAP1, UBASH3B, UBD, UBE2C, UBE2F, UBE2N, UBLCP1, UBXN2B, UCMA, UGDH, UGT1A1, UGT1A6, ULK3, UNC5B, UNC5C, UNC5D, UPP1, UROD, UROS, USP15, USP8, UST, UXS1, VARS1, VASN, VAT1, VAV1, VEGFA, VEGFC, VIM, VIT, VNN2, VOPP1, VPS26A, VSIR, VTA1, VTN, VWA1, VWA2, VWC2, VWF, WARS1, WBP2, WFDC1, WFDC2, WFDC5, WFIKKN1, WFIKKN2, WIF1, WWOX, XCL2, XPNPEP1, XRCC4, XXYLT1, YEATS4, YWHAB, ZFAND1, ZG16B, ZYX
